Paper: PMC10867590
Gene lists read by software from the paper's tables and supplementary files (Rummagene). Names were converted to human gene symbols, whatever the organism studied; row order is not kept.

Column: CTM2-14-e1575-s001.docx-0-Target_gene
Genes (66): LRWD1, TPM4, PRPF40A, PRCC, TAF8, OLA1, MAPKAPK3, ASTN1, DNAJB1, LRP3, DAAM2, SETD7, CDK5R2, PKM, BAHCC1, ANKHD1-EIF4EBP3, IL10, TPPP2, ABL2, ST8SIA2, GNAI3, ACSL4, ADD2, CNNM1, RNF41, OTP, ARAF, PHOSPHO1, CEP41, GATAD2B, PPP2R3A, CALU, PLOD1, PAPPA, EIF4EBP3, RBM24, CTDSPL, TP53, MARCKS, GLIPR2, GJC1, NME6, HOMEZ, GRAMD1A, LIMK2, MGA, SIX6, ARL8A, CD248, SLC7A8, HIPK2, FAM219A, PIK3IP1, APBA1, ARHGEF2, MMGT1, SKAP2, ATOH8, SYVN1, MED1, SMG1, ADAMTS4, MECP2, COTL1, CACNB3, CLCN5

Column: CTM2-14-e1575-s001.docx-0-Target_gene_1
Genes (70): KCNK13, API5, PCDH19, ARIH2, BTNL3, DENND3, WNK4, DCAF5, CD226, UBASH3B, BRCC3, ZNF652, FREM2, USP20, HTT, NR2C2, N4BP1, PPP1R9B, FBXO41, ACAN, ATP1B4, CACNA1C, PGM2L1, GPR3, AGAP1, VCP, NYAP1, CREBRF, DAB2IP, SP1, TNK2, AIRIM, ADAM9, VMAC, CTSB, KLHL18, SLC16A3, WNT4, CCDC120, ICA1L, ADIPOR2, SLC12A6, GPC4, UBALD2, ZNF282, ACVRL1, SOCS1, ZNF629, DTX1, BCL2L1, LPIN2, PGCKA1, ZNF609, NFIB, FIZ1, WDR55, EIF5A2, CNIH2, NKIRAS2, CWC25, SOX21, ADM2, DOCK3, CLIP3, IKZF4, MIDEAS, FXR2, ZNF414, ANGEL1, PTPRT

Column: CTM2-14-e1575-s001.docx-0-Target_gene_2
Genes (68): NRXN2, PAX5, NFE2L1, POU3F2, EPB41L5, SRSF2, COL26A1, LPCAT3, P4HA1, SRGAP2, KANK4, SPCS1, INSR, XPO4, TXLNA, MAML1, PI4KB, EDC3, OTX1, TNPO1, DESI1, TMEM35A, PXMP4, POC1A, MARCHF4, LRRC58, LDB1, GIT2, MAPK11, DCUN1D3, GIGYF1, RIMKLA, NUDCD3, BLTP2, SSR3, SH3BGRL2, RAB15, ZFYVE1, TNPO3, FOSL2, ORAI3, VASP, ESRRA, PTGIS, GAB2, SRF, EPHA7, TMEM127, PPP3R1, THAP11, POFUT3, NEO1, PDCD4, RCE1, TANC2, WDR47, FBXL19, SKAP1, KLHDC7A, STEAP3, EI24, IGSF9B, SLC23A2, IFNLR1, SMOC1, PBX1, ENAH, KCNE5
